Gene lists read by software from the paper's tables and supplementary files (Rummagene). Names were converted to human gene symbols, whatever the organism studied; row order is not kept.

Genes (16): ADRA2A, ADRA2B, ADRA2C, DRD1, DRD5, IL10, IL4, IL6, MAOA, MAOB, SLC18A2, SLC6A2, SLC6A3, SLC6A4, TAAR1, TNF
Column: 40120_2022_Article_392.nxml--Gene_name
Caption: has been reported to modulate with pharmacological action of seven human protein targets (Table **2**)  LDX target proteins and drug-induced molecular changes identifiedTAAR1MAOAMAOBSLC6A3SLC6A2SLC6A4SLC18A2ADRA2AADRA2BADRA2CDRD1DRD5IL4IL6IL10TNF

Paper: PMC9588136
